Paper: PMC3962150
Source: Rummagene, which extracts columns of genes from supplementary tables. Genes are given as human symbols even where the study used another organism, and not in the table's order.

Column: CSBJ-6-e201303003.nxml--Gene_Symbol
Caption: of ADRB2 and the top 10 genes were found to reoccur. Tables 5 and **6**  Frequently occurring immunologically related genesDARCIL33CXCL12CCL5CCL19CCL21PTPRCEBF1EBF3HLA-EHLA-DMB
Genes (11): ABI3BP, ACKR1, ADRB2, CD69, CHRDL1, ENPP2, HS2ST1, ITIH5, MFNG, SCARA5, SELP
